Gene lists read by software from the paper's tables and supplementary files (Rummagene). Names were converted to human gene symbols, whatever the organism studied; row order is not kept.

Genes (7): IL6R FZD2 ECHS1 SOCS3 ARG1 MCC PPP2CB
Column: v1.xml-TABLE_3-Gene

Genes (5): PPP2CB SOCS3 IL6R ECHS1 ARG1
Column: v1.xml-TABLE_4-Targeted_gene

Paper: PMC13581729
